Paper: PMC11351195
Source: Rummagene, which extracts columns of genes from supplementary tables. Genes are given as human symbols even where the study used another organism, and not in the table's order.

Column: 40478_2024_1848_MOESM3_ESM.xlsx-2A-Unnamed_0
Genes (20): ALKBH5, YTHDC2, FTO, IGF2BP2, CBLL1, METTL14, RBM15, ZCCHC4, METTL5, IGF2BP3, VIRMA, YTHDF2, ZC3H13, TRMT112, METTL16, YTHDF3, YTHDF1, FMR1, METTL3, WTAP
